Source: Rummagene, which extracts columns of genes from supplementary tables. Genes are given as human symbols even where the study used another organism, and not in the table's order.

Genes (8): ACTB ADAMTS4 ADAMTS5 HMOX1 IL1B IL6 MMP13 MMP3
Column: BMRI2019-5689613.nxml--Genes
Caption: Quantitative PCR was performed in triplicate for each sample. Primer sequences are shown in **Table 1**  Gene specific primer sequences qPCRIL-1βIL-6TNF-αMMP-1MMP-3MMP-13ADAMTS4ADAMTS5ACTBHO-1

Paper: PMC6413400
